Paper: PMC4731997
Source: Rummagene, which extracts columns of genes from supplementary tables. Genes are given as human symbols even where the study used another organism, and not in the table's order.

Column: 13104_2016_Article_1857.nxml--Protien_abbreviation
Caption: The PubMed searches identified 249 genes that were up regulated and **1**  HBPs differentially regulated in periodontal diseaseADAMTS1ARG1CCL19CFHCXCL1CXCL12CXCL13CXCL2CXCL6FN1HBEGFIGFBP6IL10IL12BIL6IL8INHBALTFMMP2MMP9PLAUSERPINE1TNCTNFVEGFAAPCSCCL2CCL3CCL4CCL5CD36CFBCTGFCXCL10FGF2FGFR3GPNMBIFNGIGFBP2IL2MMP14TGTHBS1
Genes (43): IL10, THBS1, PLAU, APCS, MMP9, SERPINE1, FGFR3, CCL5, FN1, HBEGF, CXCL12, CCL4, ARG1, LTF, CXCL6, CXCL1, CCL2, CXCL10, MMP14, GPNMB, CXCL2, IL2, CD36, TNC, MMP2, CXCL8, CCL19, CXCL13, CFH, IL6, IL12B, TNF, FGF2, TG, CCL3, CCN2, INHBA, ADAMTS1, IGFBP6, VEGFA, IGFBP2, CFB, IFNG

Column: 13104_2016_1857_MOESM1_ESM.docx-1-Symbol
Caption: cytokine activity, chemokine activity, chemokine receptor binding, growth factor activity and endopeptidase activity (Table **1**)  10.1186/s13104-016-1857-1 Supplementary material which encompasses; Top gene ontology (GO) terms (biological process; BP and molecular function; MF) enriched to periodontitis heparin-binding protein (HBP) dataset. The lists of 249 genes that were up regulated and 146 genes that were down regulated in periodontal disease, compared with periodontal disease-free gingival samples are presented with corresponding references
Genes (221): TIMP1, TMPRSS2, HLA-DQB1, MS4A1, PDGFD, ARL4A, HSPA6, VCAN, MT2A, PYGL, RCAN1, HSPA8, ARG1, MATN1, IGFBP6, CFAP20, DUSP6, RPS6KA5, FCF1, RAD9A, TNF, ID2, FN1, NAIP, CXCL2, HBA1, HSPE1, MGP, COXFA4L3, F2RL1, USP1, IL1B, PHLDA1, AREG, CXCL8, SCG5, IL12A, SOX9, VEGFA, PGM3, HERPUD1, EIF1, SOCS1, ERO1A, PHLDA2, PLAU, CASP10, TLR3, IL24, AKAP12, CXCR1, HK1, IL6R, DNAJB1, CCL20, MAP4K1, HBB, HHEX, CTBP1, CXCL3, CD38, NSFL1C, UQCRC2, MX1, CD14, FEZ1, OSM, CD177, TLR4, KLF13, H2AC13, SACS, TRAF1, BTG2, IL16, TNFAIP3, CCL2, HK2, MAFG, CRY1, IFRD1, PAPSS2, IGSF6, ICAM1, IL11, UBD, UQCRFS1, MICAL2, CRISP3, MMP1, GPR37, ZFP91, JMJD6, RGS4, DSC1, MMP9, CLMB, HES1, LCP2, MAP2K1, CH25H, SCARA3, ADAM8, RNASE6, TIPARP, FOSL1, MAP2K3, IL10, MAP2K6, HMOX1, TBK1, CKS2, SAMSN1, PLPP3, SEPHS2, IL18, INHBA, RGS1, MAFF, IL32, MMP2, SEC31A, IL12B, MAPK8, HMGA2, IL36G, PMEL, PTP4A1, CDKN3, MAP2K2, PPP1R3C, NEK1, GNPDA1, TNC, VGF, CXCL13, TBC1D2, TIMP2, PFKFB3, ITGB8, HSPH1, CXCL9, CD27, OMD, CLCA4, CXCL6, DUSP1, CXCL12, IL6, CCR3, EPHA3, GADD45B, CXCL1, HSPA1A, MMD, ARG2, LTA4H, H3C4, TLR2, SERPINB2, SLC19A2, CEBPD, GPR84, IL2RA, IL15RA, MT1H, PDE4B, CCND2, ODC1, FUT4, DCT, JCHAIN, GYS2, FOSB, CXCR4, FBXL14, SAA1, RBM25, DNAJB9, DDX3Y, FUT3, NR4A2, KIT, ORM1, SOD2, CUX1, NR4A1, HSP90AA1, TENT5C, ADAMTS1, RSAD2, AMDHD2, HBEGF, GDF15, TNFRSF9, LTF, HBA2, PDZRN4, TANK, POU2AF1, HSPA1B, FUT5, PLIN2, ATP6V0A4, MMP3, CFH, PTX3, IGF2BP3, IL1A, CCL19, DUSP2, CSF1, QSER1, EREG, ARHGAP8, WIPI1, PLAUR, BIRC3, H1-0, TNFSF10, VCAM1

Column: 13104_2016_1857_MOESM1_ESM.docx-2-Symbol
Genes (127): NEFL, GLUL, F3, APCS, GBP2, COL7A1, EPB42, EPPK1, TNF, SOD2, FABP4, PTBP1, IL23A, PLAUR, IFNG, CCL4, IL1R1, CCR1, BIRC2, SERPINB2, IFIT1, FAT2, MMP13, IL7R, MARCKS, TLR4, CD7, POF1B, ITGB4, SAA1, IL36G, KLK5, TTLL4, KRT2, TM7SF3, NFKB1, HLA-DRB3, BCL2A1, TMT1A, RGS2, MT-CO2, CCL2, RORA, CXCL10, CRP, HILPDA, C3, PI3, SCD, MMP12, GCH1, IRF7, CXCL8, TG, HPR, CD8A, KRT4, ID3, NEDD9, HEG1, KRT17, KRT14, CXCL5, KRT10, IL2, CCL5, IL15, MMP14, IL9, CCL3, CD36, MXRA5, DMKN, FGF2, EGFR, STON1, MPPED2, CCN2, CFB, KRT15, FGFR3, FN1, THBS1, PIWIL2, RIPK4, RPL37A, HPGD, IL6, ATP10B, IGFBP2, JAG2, TRAF1, BIRC3, SREBF1, TREM1, IRF1, TNFSF13B, DSC1, GPNMB, CD14, C21orf91, MMP3, CRIP2, CLCA2, XAF1, EDN1, VILL, PTGES, NFKBIA, IL1A, WFDC5, MMP15, CD40, IL36RN, PKP3, TNFAIP1, SELE, IFIH1, KRT13, ITGAX, REL, NOS2, CCR2, MMP8, OLFML2A, IL1B, LOX
